Paper: PMC13755069
Gene lists read by software from the paper's tables and supplementary files (Rummagene). Names were converted to human gene symbols, whatever the organism studied; row order is not kept.

Column: ACEL-25-e70828-s001.docx-0-Gene
Genes (51): CTSD, HSP90AB1, SOD2, H2AX, ACTA2, KDR, FCGR2B, GLB1, MAPK1, GDF15, YAP1, NR1H4, MMP2, TGFB3, IL32, CEBPA, ABCC3, MAP1LC3B, TGFB1, IGFBP4, IGFBP3, MAPK3, FOXO3, CXCL1, MAP1LC3A, IL33, SPP1, SIRT1, SAA4, CISD2, IGFBP2, SERPINE1, CX3CL1, HSP90AA1, TP53BP1, CDK2, VEGFA, ABCC2, SQSTM1, NFE2L2, CTSB, FOXO4, CXCL8, CDK4, CCL2, CDKN1A, KLF2, DLAT, FOXM1, IL1B, ANGPTL4

Column: ACEL-25-e70828-s001.docx-1-Gene
Genes (57): HMGB1, CD9, IL15, CCL2, PECAM1, IL7, PLAUR, IL6, CCL4, SPP1, CCL1, AXL, CCL3L1, CXCR2, CXCL10, FAS, VEGFA, CXCL2, IL1B, VEGFC, IL13, CSF2, ICAM3, PLAU, TNFRSF1A, IL6ST, CCL3, CCL5, ITGA2, SELPLG, CCL26, CCL20, TNFRSF1B, LCP1, CCL16, CXCL8, CD55, TNFRSF11B, CXCL1, IL1A, CXCL3, CSF1, C3, CXCL16, CCL8, ICAM1, IL32, TNF, MIF, IL10, IL18, IL2, CCL7, CXCL12, CSF2RB, CCL13, TNFRSF10C

Column: ACEL-25-e70828-s001.docx-2-Gene
Genes (15): CXCL8, IL32, CXCL1, TGFB2, FCGR2B, CDKN1A, CCL2, SPP1, IL1B, MAPK1, CX3CL1, VEGFA, MAPK3, IL1A, TGFB1
